Source: Rummagene, which extracts columns of genes from supplementary tables. Genes are given as human symbols even where the study used another organism, and not in the table's order.

Genes (46): ALDH1A1 ANGPTL2 BBS4 C1orf54 CANX CCDC144A CCDC191 CLDN18 CRYZL1 CTSS DDI2 DGKH DSG2 EGFR EPAS1 FOS GPR4 GYPC H1-1 HIF1A HSDL1 IFT81 LEPR LYVE1 MED31 MS4A6A MYLK NAMPT NUP50 PAAF1 PACRG PARP1 PDCD2 PLEKHB1 PRKAG2 PRKCQ RBMS1 RRM2B S1PR5 SEMA6A SMG1 TACC3 TCIRG1 ZDHHC19 ZNF274 ZRANB2
Column: main.nxml--Gene
Caption: had common hub genes (≥5 connections within the network) shared with the FFPE dataset (**Table 3**)  Network evaluationsTotal genesGenomic listTranscriptomic listCore listLargest networkGenesConnectionsComplexityGene ratioHub gene of largest networkARNTBCL6CDH5EDN1EGFRENO1EPAS1ERGFOSHDAC4HIF1AMMP12PARP1TERT

Genes (89): ABI3BP ADAMTS7 ADARB2 AGMAT AP1M2 AP2S1 APOL6 ARNT ATP6V0A4 BEAN1 BMPER CCDC14 CCDC191 CCDC47 CDC123 CENPE CHRNA2 CHRNA3 CLPTM1L CLTC COL5A2 CPA2 CTSS CTU2 DDI2 DHX40 DNAJC16 DNASE2 DRD3 DSCAML1 ECEL1 ENSA EPAS1 EXOC1 EXOC5 FRMD6 FRMPD1 GCDH GOLPH3L GPN2 HDAC4 HIF1A HSPA12B HYKK IFT56 IREB2 LDLR LGALS3BP LRRC4B MAP3K3 MAST1 ME3 METAP1D MKNK1 MPZL2 MRAS MS4A6A NPHP3 NUCKS1 NUDT6 OTOL1 P2RY6 PCBP3 PCDH12 PLEKHM2 POLR1C PON1 RALGPS1 RCAN1 ROPN1 RPS6KA2 SBK2 SEMA6A SETDB1 SLC25A16 SLN SNTG2 SPP1 SQOR SYNPR TACSTD2 TERT TMX3 TRIM6 TSLIG1 TSLIG3C USP38 ZDHHC18 ZRANB2
Column: mmc1.docx-0-Gene
Caption: Supplementary material

Genes (72): AGER AGFG1 AKAP13 APOD APPL2 ARHGAP25 ARMC2 BCL6 BTNL9 CAVIN2 CD300LG CHRDL1 CNRIP1 COL4A3 CST1 CXCL2 DCDC1 DICER1 DNAH3 DPH7 EDN1 EDNRB EXOC6B FAS FMO2 FRMD4A GNAI1 GSAP IRF2 ITIH5 KCNK3 LAMA4 LHFPL6 MME MS4A7 MYLK NEDD9 OGN OPRL1 PCNP PDZRN3 PRKCB PRRG4 PTPRB PTPRF PTPRN2 RNF103 RNF138 S1PR1 SASH1 SCD5 SEMA6A SLC35A5 SLC39A8 SLC40A1 SOCS5 SYT15 TJP1 TNS3 TOR2A TSPAN18 TUBB6 WDR20 WDR86 WFDC3 YTHDC1 ZEB1 ZNF276 ZNF331 ZNF460 ZNF608 ZNF675
Column: mmc1.docx-1-Gene
Caption: Supplementary material

Genes (87): AGER ALDH1A1 ALOX5AP AQP4 ATF3 BIRC5 C4BPA CA4 CAV1 CAV2 CAVIN2 CCDC68 CCL14 CD24 CD36 CEACAM1 CES1 CHRDL1 CLDN18 COL4A3 CRIM1 CST1 CXCL2 CYP4B1 DSG2 EDN1 EDNRB EFEMP1 EPAS1 FAM107A FCN3 FGR FHL5 FMO2 FOS FXYD6 GABBR1 HBEGF HEY1 HOXA5 IL33R IL7R ITIH5 KCNK3 KLF6 LAMA4 LEPR LHFPL6 LMOD1 LYVE1 MAFF MME MT1M MYH11 MYL9 MYLK NEDD9 NTRK2 OGN PDZD2 PECAM1 PLPP3 PTPRB RAMP3 RASL12 RECK RGCC S1PR1 SASH1 SEMA6A SLC39A8 SMPDL3B SORBS1 SPARCL1 SPTBN1 STOM STXBP6 TBX2 TGFBR2 TIMP3 TJP2 TMEM100 TNXB TSPAN7 WIF1 XAGE1A ZBTB16
Column: mmc1.docx-2-Unnamed_0
Caption: Supplementary material

Genes (11): BCL6 CDH5 EDN1 EGFR ENO1 ERG FOS HDAC4 HIF1A PARP1 TERT
Column: mmc1.docx-4-Unnamed_0
Caption: Supplementary material

Genes (6): ARNT2 EGFR FOS HIF1A HIF3A TERT
Column: mmc1.docx-5-GeneName
Caption: Supplementary material

Paper: PMC6021270
